Paper: PMC8073382
Gene lists read by software from the paper's tables and supplementary files (Rummagene). Names were converted to human gene symbols, whatever the organism studied; row order is not kept.

Column: genes-12-00603.nxml--ADRB1
Caption: Of all the variants identified in this study, only five (**Table 7**)  Pathogenic or probably pathogenic variants identifiedBBS2LRP2MKKSSPG11UCP3
Genes (8): BBS4, BBS7, ALMS1, ADRB3, BBS5, ADRB2, BBS1, BBS2

Column: genes-12-00603.nxml--CPE
Caption: Of all the variants identified in this study, only five (**Table 7**)  Pathogenic or probably pathogenic variants identifiedBBS2LRP2MKKSSPG11UCP3
Genes (10): IGF2R, LEP, FTO, GNAS, G6PC1, IRS4, LEPR, IRS1, IGF2, IRS2

Column: genes-12-00603.nxml--LRP2
Caption: Of all the variants identified in this study, only five (**Table 7**)  Pathogenic or probably pathogenic variants identifiedBBS2LRP2MKKSSPG11UCP3
Genes (10): MC3R, NPY1R, MAGEL2, MCHR1, NEGR1, MKRN3, NDN, NPY, NPY2R, MC4R

Column: genes-12-00603.nxml--NTRK2
Caption: Of all the variants identified in this study, only five (**Table 7**)  Pathogenic or probably pathogenic variants identifiedBBS2LRP2MKKSSPG11UCP3
Genes (10): SH2B1, PHF6, PCSK1, PCK1, POMC, PTEN, SIM1, PRKAR1A, PPARG, PAX6

Column: genes-12-00603.nxml--SLC6A14
Caption: Of all the variants identified in this study, only five (**Table 7**)  Pathogenic or probably pathogenic variants identifiedBBS2LRP2MKKSSPG11UCP3
Genes (9): TBX3, UCP2, UCP1, UCP3, SPG11, TMEM67, SNRPN, THRB, SORCS1

Column: genes-12-00603.nxml--Gene
Caption: Of all the variants identified in this study, only five (**Table 7**)  Pathogenic or probably pathogenic variants identifiedBBS2LRP2MKKSSPG11UCP3
Genes (5): UCP3, SPG11, LRP2, BBS2, MKKS
